Paper: PMC7136968 (part 1 of 3)
Source: Rummagene, which extracts columns of genes from supplementary tables. Genes are given as human symbols even where the study used another organism, and not in the table's order.

Column: EMMM-12-e11466-s004.xlsx-GeneSets-CAF_up_-_murine_skin_CAF_vs_skin_fb_-_GSE17817
Caption: microarray data of CAFs or total stroma of various types of human cancer (see **Dataset EV2**)  Dataset EV2  Click here for additional data file
Genes (188): ACOD1, ADGRF5, ADGRL4, ADM, ALAS2, ALOX5AP, APOLD1, ARG2, ARHGAP30, BIK, BST1, BTG2, C1QB, C3AR1, C5AR1, CASP4, CASQ2, CASS4, CBLN1, CCL19, CCL22, CCL3, CCL4, CCL7, CCN1, CCR1, CCRL2, CD14, CD244, CD274, CD3E, CD3G, CD52, CD53, CD69, CD74, CD83, CHL1, CLEC4D, CLEC4E, CLEC6A, CLEC7A, CORO1A, CSF2RB, CSF3R, CSMD1, CSRNP1, CTLA4, CTSS, CXCL1, CXCL14, CXCL2, CXCL3, CXCL5, CXCR2, CXCR4, CYTIP, CYYR1, DIO2, DMKN, DUSP5, EDNRB, EGR2, EMCN, EREG, ESM1, ETS1, F5, FCER1G, FCGR2B, FGA, FGG, FLT1, FLT4, FPR2, GAD1, GATA2, GIMAP8, GJB2, GMFG, GPR171, HDC, HOOK1, HOXC13, HP, ICOS, IFITM1, IKZF1, IL11, IL1B, IL1RN, IL2RG, IL36G, IL6, IL7R, ITGB2, KRT1, KRT14, KRT16, KRT6A, KRT6B, KRTDAP, LAPTM5, LCN2, LCP1, LGALS7, LIF, LMNB1, LRG1, LYN, LYVE1, MCAM, MMP10, MMP12, MMP13, MMP8, MMP9, MMRN1, MMRN2, MPEG1, MRC1, MSR1, MTM1, NCF2, NFASC, NFKBIZ, NLRC5, NR1I4, NR2F1, NR4A1, NR4A2, NR4A3, NRARP, NTS, ORM1, OSM, OSMR, P2RY10, PARM1, PDE4B, PF4, PIK3CG, PLAC8, PLEK, PLSCR1, PMAIP1, PODXL, POU3F1, PROX1, PSMA1, PTGS2, PTPRC, PTPRO, RAC2, REG3G, RELN, RGS1, RGS2, RND1, RPS9, RSAD2, S100A8, S100A9, SAA1, SELL, SELP, SKAP2, SLA, SLC14A1, SLC2A3, SLPI, SNCA, SOCS3, SPP1, SPRR1A, SPRR1B, SRGN, ST8SIA4, STC1, THEM5, TMEM71, TNFRSF9, TNFSF10, TNFSF11, TREM1, TSLP, TYROBP, ZC3H12A

Column: EMMM-12-e11466-s004.xlsx-GeneSets-CAF_down_-_murine_skin_CAF_vs_skin_fb_-_GSE17817
Caption: microarray data of CAFs or total stroma of various types of human cancer (see **Dataset EV2**)  Dataset EV2  Click here for additional data file
Genes (131): ADAM22, ADAMTS16, ADGRG6, AGTR2, ALDH1L2, APELA, ARSI, B4GALT6, C1QTNF3, C9, CAPN6, CCND2, CCR9, CDKN1C, CERCAM, CFAP251, CHST2, CLDN10, CNMD, COL11A1, COL2A1, COL4A4, COL5A1, COL8A1, COL9A1, COMMD7, CSMD3, CTHRC1, CYBRD1, CYP51A1, DAG1, DLK1, DNMT3A, DTWD2, DUSP18, ECM2, EFNB3, EIF2S1, ELN, EMILIN3, ESR1, FBN2, FKBP14, GABRA4, GABRB2, GASK1B, GLG1, GLT8D2, GNA14, GPC6, GRIA1, GRIN2D, HAS2, HHAT, HOPX, HS6ST2, HTRA1, HYKK, IGSF10, IKBKG, ITM2A, JAZF1, KAZALD1, KCNK6, KCNN2, KCTD14, KERA, KPNA4, KRT20, LIMCH1, LSAMP, LSM12, MARS2, MATN2, MATN3, MIA, MLEC, MTAP, MTPN, NAP1L3, NCAM2, NCK1, NEDD4, NREP, NRK, NTM, OCIAD1, OOEP, P4HA1, PABPC4L, PAPSS2, PAQR7, PDGFRL, PDPR, PITPNM3, PLAGL1, PNMA8B, PRLR, PTGFR, PXYLP1, PYCR1, RAB22A, RFLNA, RGS7BP, RO60, SAMD5, SCFD1, SCOC, SERF1A, SKA2, SLC16A9, SLC24A3, SLC25A35, SLC9A9, SPIN4, TAFA5, TBC1D16, TET1, TFRC, TIMP4, TMEM107, TRABD2B, TRAM1L1, TRIM9, TSPAN18, TSPAN2, TSPAN8, TWSG1, VTCN1, XPR1, ZFHX3

Column: EMMM-12-e11466-s004.xlsx-GeneSets-CAF_up_-_skin_SCC_CAF_vs_dermal_fb_-_GSE37738
Caption: microarray data of CAFs or total stroma of various types of human cancer (see **Dataset EV2**)  Dataset EV2  Click here for additional data file
Genes (110): AAK1, AFAP1L2, AGRN, ALPL, AMHR2, AMIGO2, APBA2, AZIN2, BCAT1, CARD14, CD6, CDC42BPB, CDH1, CDH13, CDKN1A, CELF1, CFAP251, CHST6, CMKLR1, COL4A1, COL5A1, COL7A1, CPNE7, CPXM2, CSNK2A1, CSRP2, DACT1, DAP, DHX33, DOC2A, DPYSL3, DSP, DUSP7, EGR2, EGR3, EPDR1, FBXO15, FNDC1, FZD2, GALNT18, GFRA3, GHRL, GLS, GPR32, GPRC5C, GTF2IRD1, HBEGF, HK2, HOXB13, HOXD10, IGF2, IGFBP3, INHBE, ISYNA1, KCTD1, KCTD15, KIF26B, KLF5, KRT19, KRTAP1-1, KRTAP1-5, KSR1, LAMA1, LIF, LY6K, LYN, LYPD1, MPP2, MSC, MYO15B, NEDD9, NOS1AP, NRG1, OXTR, PCDHGA3, PCED1B, PDE4B, PDE4C, PIK3CD, PRAG1, PRKCA, PTK2B, PTPRE, PUS10, RAB39B, RIMBP2, RRAD, RUNX2, SALL1, SEH1L, SEMA5A, SEMA7A, SESN3, SH3GL3, SLC24A3, SLURP1, SMIM10, SPDYE3, SPECC1, SPOCK1, SULF2, TEKT4, TENM3, TMEM190, TOX, TOX2, UBL4B, VSTM4, WNT5A, YTHDC1

Column: EMMM-12-e11466-s004.xlsx-GeneSets-CAF_down_-_skin_SCC_CAF_vs_dermal_fb_-_GSE37738
Caption: microarray data of CAFs or total stroma of various types of human cancer (see **Dataset EV2**)  Dataset EV2  Click here for additional data file
Genes (144): ABCA6, ACVRL1, ADAT2, ADH1A, ADH1B, ADH1C, ADRB2, AHNAK2, AIF1L, ANK2, ANLN, ANXA3, AOX1, APOE, AQP9, BCHE, BEAN1, BMPR1A, C1GALT1, C1orf167, C4orf46, CAMK2D, CCBE1, CCNA2, CDC50B, CELF2, CENPA, CFAP69, CFD, CIITA, CILP, CLGN, CPED1, CYP21A2, CYP26B1, DCLK1, DOCK4, DPY19L1, EDA, EEIG2, EFNA5, EFR3B, ELAPOR2, EMCN, ERCC6L, ESCO2, ESM1, FAM180A, FRAS1, GALNT12, GALNT16, GDF10, GFOD1, GREM2, HELLS, HLA-DPA1, HLA-DRB1, HLA-DRB4, HLA-DRB5, HSD11B1, HSD17B12, HSPA12B, IGF1, IGSF10, IL13RA2, IQGAP3, ISM1, ITGA7, KCND2, KCNJ12, LMNB2, LMO2, LRRK2, LSAMP, LSP1, LVRN, MAOA, MAP1LC3C, MBOAT2, MCUB, MEDAG, MEF2C, MEOX2, MMP27, MRAP2, MUC20, MUC4, MXRA5, NAP1L1, NCAM2, NEK2, NT5E, NUP43, OCLN, OSR1, PBX4, PCBD2, PDE7A, PDGFRL, PI16, PLPP3, PODXL, POLE2, PSG1, PSG11, PSG2, PSG3, PSG4, PSG5, PSG6, PSG7, PSG8, PSG9, PTGER2, PTGES, RAB11FIP2, RAI2, RASSF8, RBPJ, RIDA, RNF157, RSPO3, SCARA5, SEMA3A, SEMA3C, SH3D19, SLC39A8, SLC43A2, SLC44A1, SLC6A15, ST6GALNAC3, STEAP1, STK3, STOX2, TAFA2, TIPE3, TMEM35A, TMEM37, TNXB, TPRG1, TTC32, TXLNB, ZFPM2, ZNF704

Column: EMMM-12-e11466-s004.xlsx-GeneSets-CAF_up_-_skin_RDEB-SCC_CAF_vs_dermal_fb_-_GSE37738
Caption: microarray data of CAFs or total stroma of various types of human cancer (see **Dataset EV2**)  Dataset EV2  Click here for additional data file
Genes (288): ABHD2, ABTB2, ACTN1, ADAM19, ADAMTS6, ALOX5AP, AMIGO2, AMZ1, ANKH, ANO1, ANTXR1, APBB2, APCDD1L, AQP10, ARHGAP31, ATP10A, ATP10D, ATP13A2, ATP6V1G3, AZIN2, BACE2, BCAT1, BDNF, BHLHE40, BNC1, BOK, C3AR1, C5orf46, CABP1, CADPS, CALB2, CALD1, CCDC85C, CCN1, CCN2, CCN4, CDC42BPB, CDC42EP3, CDH13, CDH2, CDH4, CDKN2A, CDKN2B, CELSR1, CHLSN, CHPF, CHST6, CLIC4, CLN8, CLTCL1, CMKLR1, COL10A1, COL11A1, COL12A1, COL4A1, COL4A2, COL4A4, COL5A1, COL8A2, COXFA4L3, CPNE7, CRIM1, CSNK2A1, CSRNP1, CSRP1, CSRP2, CST6, CSTA, DACT1, DAP, DCBLD1, DCLK2, DDAH1, DMD, DNAH5, DOK7, DSP, DUSP26, DUSP7, DYNC1I1, DYSF, EGR2, EGR3, ELFN2, ENC1, ENPP1, EPHA2, EVI2A, EXTL1, FADS3, FAM167A, FAM43A, FAT1, FCRLA, FGF1, FGF2, FN1, FSTL3, FTSJ1, FZD8, GALNT10, GALNT18, GDF15, GDF6, GDNF, GLS, GPR78, GPT2, GRAMD2B, GTF2IRD1, HBEGF, HGSNAT, HOXA11, HOXD10, HOXD11, HSD17B6, ICAM5, IER3, IFITM10, IGFBP3, IGFBP7, IL11, IL27RA, IL6, INHBA, ISLR2, ITGA11, ITGA3, ITGA4, ITGA6, ITGB2, JPH2, KCNG1, KCNK6, KIAA1549, KIAA1549L, KIAA2012, KIF26B, KLF5, KLHDC7B, KLHL15, KLK3, KRT18, KRT19, KRT80, KRTAP1-5, KRTAP2-3, LAMA1, LIF, LIPG, LOXL2, LOXL4, LRRN3, MET, MICAL2, MLLT11, MNMIP1, MOK, MPRIP, MRAS, MS4A5, MSC, MT1E, MYH9, NCF2, NDFIP2, NEK7, NMNAT2, NOTCH3, NPAS1, NRCAM, NRG1, NRP2, NRXN3, NTF3, NTM, NUAK1, OPCML, OR8B8, OXTR, P2RX5, PAWR, PCDHA11, PCED1B, PDE11A, PDE1C, PDE4B, PDGFC, PDLIM5, PDLIM7, PDXK, PIK3CD, PLOD2, PLPP4, PLXNA2, PMEPA1, PPP1R13L, PRAG1, PRKCA, PRR5L, PTK2B, PTPRB, PTPRD, PTPRE, PTPRF, PTPRR, PYCR1, RAMP1, RASAL2, RASSF7, RCAN1, RESP18, RFLNA, RFLNB, RHOB, RNF128, RNF185, RTKN2, SAA1, SALL4, SCHIP1, SCN9A, SEC11C, SEC14L2, SEMA7A, SERINC5, SERPINE1, SEZ6L2, SH3PXD2A, SH3RF1, SIK1, SIPA1L1, SLC12A8, SLC16A3, SLC1A4, SLC20A1, SLC22A15, SLC31A1, SLC38A5, SLC4A4, SLC7A5, SLC8A1, SLC9A7, SMYD3, SORBS2, SORT1, SPECC1, SPOCK1, SPP1, SRGN, SSR3, SSTR1, STEAP3, SULF1, SYNGR2, SYNGR4, SYT12, TAGLN, TBC1D2, TBC1D24, TEK, TEKT4, TENM3, TIMP3, TLL2, TMEM130, TMEM190, TMEM59L, TNFRSF12A, TNFSF4, TNS1, TOR4A, TPM1, TPST2, TRIB3, TSC22D3, UACA, UCK2, UNC5B, VLDLR, VNN1, VPS53, VSTM2L, WNK4, WNT5A, WWC2, ZNF281, ZNF365

Column: EMMM-12-e11466-s004.xlsx-GeneSets-CAF_down_-_skin_RDEB-SCC_CAF_vs_dermal_fb_-_GSE37738
Caption: microarray data of CAFs or total stroma of various types of human cancer (see **Dataset EV2**)  Dataset EV2  Click here for additional data file
Genes (521): ABCA6, ABCA8, ABRAXAS1, ACADS, ACKR4, ACSS1, ACVR1C, ACVRL1, ACYP1, ADAM32, ADAMTS5, ADAMTSL4, ADD3, ADH1A, ADH1B, ADH1C, ADH5, ADIRF, ADM, ADRB2, AHNAK2, AKAP12, AKR1C1, AKR1C3, ALDH16A1, ALDH1A3, ALDH3A2, ANGPTL2, ANK1, ANK2, ANKRD12, ANKRD33B, AOX1, AP1S2, APLN, APOC1, APOD, APOE, APOL1, APOL3, AQP1, AQP9, ARHGAP20, ARHGAP29, ARHGEF3, ARID5B, ARL6IP5, ARRDC3, ASPA, ASPM, ATG14, AXIN2, B2M, B3GNT8, BCAS1, BCHE, BCL11B, BCL2, BICC1, BNC2, BOC, BRINP1, C1GALT1, C1QTNF2, C1R, C1RL, C1orf167, C1orf21, C4orf46, C5, CA11, CACHD1, CACNA1G, CACNB2, CAMK2D, CAMK2N1, CAMK2N2, CCBE1, CCDC102B, CCDC191, CD302, CD40, CD44, CD47, CD70, CDC25B, CDC42EP4, CDCA7, CDH6, CDHR3, CDON, CEBPA, CELF2, CFAP65, CFAP69, CFB, CFD, CHDH, CIITA, CILP, CIMAP3, CISH, CKB, CLDN11, CLDN23, CLEC3B, CLIC2, CLIC6, CLK4, CMYA5, CNKSR3, CNTN1, COL4A5, COLEC12, CPM, CPT1C, CPXM1, CREB5, CSGALNACT1, CTSO, CTSS, CXCL1, CXCL14, CXCL2, CYP19A1, CYP21A2, CYP26B1, CYYR1, DAPK1, DAPK2, DCLK1, DCN, DDX60, DENND2A, DIO2, DIRAS3, DKK2, DNM1, DOCK4, DPY19L1, DPYD, DPYSL2, DRC10, DYNC2H1, DZIP3, E2F8, EBF3, EDA, EEPD1, EFNA5, EGFL6, EHBP1, ELAPOR2, EMCN, EMX2, ENOX1, ENPP2, EPHB6, EPHX1, EPSTI1, ERFE, ESR1, ETV1, EYA1, F10, FAM110B, FAM117B, FAM180A, FAM184A, FAM3C, FAXDC2, FBLN1, FBLN2, FGD4, FGF13, FGF18, FLRT3, FLT3LG, FRAS1, FYCO1, FZD5, GAB1, GALNT16, GARNL3, GAS1, GBP2, GCC2, GCHFR, GDF10, GGA2, GHR, GIMAP2, GLDN, GMPR, GNAZ, GNG2, GPC3, GPSM2, GRAMD1C, GREM2, GRK5, GSTM5, GUCY1B1, H6PD, HECTD3, HGF, HHIPL2, HLA-DOA, HLA-DPA1, HLA-DPB1, HLA-DRA, HLA-DRB1, HLA-DRB4, HLA-DRB5, HNRNPA3, HR, HS6ST1, HSD17B7, HSPA12B, HTRA3, IFIH1, IFIT1, IFIT2, IFIT3, IFITM1, IGF1, IGFLR1, IGSF10, IGSF3, IL13RA2, IL15RA, IL17RD, IL18R1, IL1R1, IL1R2, IL6R, IL6ST, IL7, INSYN1, IRF2, IRS1, ISM1, JADE2, JAK2, KCNJ12, KCNS2, KCTD3, KIAA0930, KIT, KITLG, KLF3, KREMEN1, KRT7, LDLR, LIFR, LIPC, LMO2, LPIN1, LRIG3, LRRC37A2, LRRCC1, LRRK2, LSAMP, LSP1, LSS, LTBP4, LVRN, LYNX1, MAF, MAFB, MAN1A1, MAN1C1, MANSC1, MAOA, MAOB, MAP1LC3C, MAP3K8, MAP4K4, MAP7, MAPT, MASP1, MBNL3, MBP, MCUB, MEDAG, MELTF, MEOX2, MEST, MFAP4, MID1, MITF, MMP27, MRE11, MREG, MRGPRF, MST1R, MTCL1, MTHFR, MTMR11, MUC20, MYCBP2, MYCBPAP, MYLIP, MYO15B, N4BP2L1, NAMPT, NANOG, NAV2, NBPF9, NCOA2, NFIX, NHEJ1, NID2, NKD2, NLGN1, NOVA1, NR0B1, NT5E, NTN1, NUDT7, OLFM2, OLFML1, OLFML2B, OSR1, OSR2, P2RX7, PAM, PARP9, PBX4, PDCD4, PDE7A, PDGFD, PDGFRA, PDGFRL, PDPN, PDZRN3, PENK, PGF, PGRMC1, PHACTR3, PHKG1, PIK3R1, PKD1L2, PLA2G4A, PLAAT4, PLCB1, PLD1, PLEKHG1, PLEKHG4, PLPP3, PLSCR1, PLXDC1, PNISR, POGLUT3, PON3, PPARG, PPARGC1A, PPL, PROS1, PRRT2, PRRX1, PRRX2, PRUNE2, PRXL2A, PSD3, PSG1, PSG11, PSG2, PSG3, PSG6, PSG8, PSG9, PSIP1, PTGER2, PTGFR, PTGIS, PTX3, PYCARD, RAB11FIP2, RAB3D, RAB7B, RABGAP1, RAI2, RASD1, RASSF8, RBM4, RBPJ, RCAN2, RDH5, RETREG1, REV3L, RGMA, RGS20, RHOBTB3, RIDA, RILP, RIPOR3, RNF19A, ROM1, RSPO1, RSPO3, RTN4RL1, RUBCNL, RXFP1, S100A10, S100A3, S100A4, SALL2, SAP30L, SCLT1, SCML1, SEC62, SECTM1, SELENBP1, SELENOP, SEMA3A, SEMA3F, SEMA6A, SERP2, SGMS1, SH3D19, SHC2, SHMT1, SHOX2, SIPA1L2, SLC12A7, SLC16A7, SLC25A27, SLC25A41, SLC2A10, SLC2A8, SLC39A8, SLC40A1, SLC44A1, SLC47A1, SLC6A15, SLC7A14, SLC9A9, SMAD6, SMARCA2, SMOC2, SMPDL3A, SNED1, SNX9, SOCS3, SOD3, SPATA13, SPON1, SPRY1, SPRY2, SRD5A2, SRPX, ST6GALNAC3, STAMBPL1, STAP2, STEAP1, STK3, STOM, STRBP, STS, SUCLG2, SVIL, SYNE2, SYNE3, TAF1A, TAFA2, TBC1D8, TFPI, TGFBR3, THBS4, THOC1, TIMP4, TIPE3, TLE1, TLR3, TMEM100, TMEM176B, TMEM35A, TMEM37, TMEM65, TMEM8B, TMT1A, TMTC1, TMTC4, TNFRSF14, TNFSF13B, TNXB, TPM1, TPRG1, TRABD2B, TRAF3IP2, TRERF1, TRIM47, TRPC3, TWIST1, TXLNB, UBE2D1, USP53, VIT, VSTM4, VWA5A, VWCE, WEE1, WLS, WNT11, WWC1, WWOX, WWTR1, XPNPEP2, YBX2, YPEL2, YPEL4, ZBTB44, ZDHHC11, ZFP36, ZFP36L2, ZNF273, ZNF436, ZNF704, ZRANB3, ZSCAN18

Column: EMMM-12-e11466-s004.xlsx-GeneSets-CAF_up_-_oral_SCC_CAF_vs_oral_fb_-_GSE38517
Caption: microarray data of CAFs or total stroma of various types of human cancer (see **Dataset EV2**)  Dataset EV2  Click here for additional data file
Genes (291): ADAM12, ADAMTS6, ADGRL4, AGA, AHNAK2, AIG1, AKT3, ALCAM, ANKH, ANOS1, APAF1, APCDD1L, ARHGAP22, ARMCX2, ASAP2, ATP2B4, AVIL, BBS10, BCAT1, BEAN1, BEX1, BLOC1S5, C18orf54, C1GALT1, C2orf69, C4orf46, C5orf24, C5orf46, C8orf48, CA12, CADPS, CALD1, CARD6, CAVIN3, CBR4, CCDC74A, CCN5, CCNY, CD109, CD68, CD72, CDH13, CEP170, CEP97, CFAP299, CHI3L1, CHPF, CITED2, CLIC3, CNN1, COL15A1, COL5A3, CP, CPA4, CPEB2, CPNE3, CRACR2A, CSTA, CTHRC1, CTSB, CXXC5, CYP1B1, DAAM1, DBT, DCBLD2, DNAJB4, DNAJC12, DRP2, DSP, EBF1, EDEM3, EFCAB7, ELMOD1, ENDOD1, ENPEP, EPRS1, ESYT2, ETV1, EVI2A, EVI2B, F2RL1, FAM120A, FAM131A, FAM161A, FBLIM1, FBXL4, FKBP15, FLI1, FN1, FZD1, FZD6, GALNT7, GATAD1, GEMIN2, GLCE, GLIPR1, GMCL1, GOLIM4, GPC6, HAUS6, HECTD2, HIF3A, HK2, HMGA2, HS3ST3A1, HSP90AB1, IDS, IGFBP3, IGFBP6, IL19, IRF2BP2, ITGB1, ITGB1BP2, ITGB5, ITGBL1, JCHAIN, JRKL, KANSL1L, KCND2, KCNE4, KCNK6, KCNMB4, KDM1B, KIAA1549L, KIAA1755, KICS2, KLF12, KRCC1, LCORL, LETM2, LGR4, LOXL4, LRRFIP1, MACIR, MAP1B, MAP3K7CL, MAP4K4, MAST4, MBNL1, MDFIC, MET, METTL9, MFAP5, MGST2, MICAL2, MIS18BP1, MMAA, MOK, MTSS1, MXRA7, NADK2, NAPEPLD, NDFIP2, NDUFA5, NMNAT2, NOTCH3, NPHP3, NPTX2, NR5A2, NREP, NRK, NT5DC2, NUDT11, NUMB, OAF, OSBPL6, OSBPL8, OXR1, PACRGL, PAQR3, PDE7B, PDLIM7, PEAR1, PEG10, PFN2, PGM2L1, PKIA, PLAG1, PLAGL1, PLGLB1, PLOD2, PMEPA1, POMP, POPDC3, PPFIBP1, PPP1CB, PRAG1, PRKD3, PRPS2, PSPH, PTP4A1, PTPRR, QSER1, RAB27B, RAB31, RAB40C, RECQL, RGS17, RNF128, RNF182, RXFP1, S100A13, S100A16, SCG5, SDC2, SEC24D, SERPINB7, SERPINE1, SESTD1, SFR1, SH3BGRL3, SHC4, SKIC3, SLC1A1, SLC25A37, SLC35E1, SLC38A5, SLC39A6, SLC6A15, SLFN11, SMG1, SMIM14, SMOC1, SMS, SMYD3, SNX7, SOAT1, SOCS5, SPON2, SRD5A1, SRGAP2, SRGN, SSPN, ST3GAL5, ST3GAL6, STAG2, STMN2, STRIP2, SUCLG2, SULF1, SYNJ2, TAF11, TAGLN, TBC1D2, TENM3, TES, TEX9, TGM2, THAP10, THAP2, THBD, THNSL1, TIAM1, TLCD5, TMA16, TMCC3, TMED8, TMEM132B, TMEM68, TNFSF4, TPD52L1, TPM1, TPM2, TSPAN10, TSPAN12, TTC3, TXNIP, UBE2Q2, UFL1, UGDH, UHRF2, VAT1L, VEPH1, VMP1, VPS35, VSNL1, WASF2, WASL, WDR47, ZBED8, ZBTB41, ZBTB8A, ZC2HC1A, ZFP90, ZMYM5, ZNF280D, ZNF404, ZNF462, ZNF575, ZNF654, ZNG1A

Column: EMMM-12-e11466-s004.xlsx-GeneSets-CAF_down_-_oral_SCC_CAF_vs_oral_fb_-_GSE38517
Caption: microarray data of CAFs or total stroma of various types of human cancer (see **Dataset EV2**)  Dataset EV2  Click here for additional data file
Genes (468): ABCB4, ABCF1, ABHD13, ABL2, ACOX2, ACSL4, ADGRD1, ADGRL2, ADNP2, ADRB1, ADRB2, AIFM2, ALDH16A1, ALS2CL, AMIGO2, AMMECR1, ANGPTL2, ANKRD6, ANXA3, APCDD1, APOL6, APOLD1, ARHGEF3, ARHGEF9, ARID5A, ARID5B, ARIH2, ARL17A, ARMC8, ARMCX4, ARMH3, ASXL1, ATOSA, ATRN, ATRNL1, BIRC3, BMP4, BROX, BSDC1, BTN2A2, C1GALT1C1, C1R, C1orf198, C1orf87, C3orf70, CA5B, CALD1, CAND1, CAND2, CARS1, CASK, CASP1, CASP10, CASP4, CCDC12, CCDC148, CCDC149, CCDC197, CCDC50, CCNJ, CCNL1, CD274, CD302, CD83, CDC14B, CDIP1, CEBPD, CERS4, CHD2, CHD6, CHDH, CIART, CLIC6, CNNM2, CNOT3, CNST, COCH, COL6A6, COLEC10, COQ10B, CORIN, CPVL, CSF1, CTPS2, CTSC, CTSD, CTSH, CTSZ, CXCL14, CYFIP2, CYP27A1, DAAM2, DCAF7, DCAF8, DCLK2, DCN, DDOST, DENND2A, DENND2B, DIP2B, DIPK1A, DISP1, DLST, DNAJA4, DOCK4, DPP7, DPY19L1, DPY19L3, DTX4, DUSP16, E2F3, ECHDC3, EGFL6, ELL, ELMO1, ELOA, EMILIN2, ENTPD1, ENTPD3, ETNK1, ETS1, EWSR1, EXOC2, EXOC6B, FAM124A, FAM13A, FAM162B, FAM169A, FAM174B, FAM89A, FARP1, FASTKD5, FBXL16, FBXL17, FDFT1, FDX1, FGFR1, FHL1, FIP1L1, FLT3LG, FNIP1, FOXD2, FOXF2, FST, FSTL5, FUT4, FYN, FZD5, G6PD, GABRE, GALT, GAN, GBA1, GBP2, GBP5, GCN1, GDF10, GFRA1, GGA2, GGT7, GGTA1, GJC1, GLYR1, GMEB1, GNAZ, GOLGA4, GPC3, GPR176, GRHL1, GRIP1, GRIPAP1, GSPT1, GTF2I, GYG2, H2AC8, HHEX, HIRA, HNRNPA1, HNRNPH1, HNRNPL, HPS1, HSPA14, HUNK, IDH2, IFNGR1, IL15RA, IL17RB, IL6ST, ING3, INMT, INO80D, INSYN1, IRF1, ISM1, ISOC1, ITGA8, ITIH5, ITM2C, JMJD7, KBTBD11, KCNH2, KCNS2, KCTD10, KDM5A, KIAA0040, KIAA1549, KIF1B, KIF26A, KMT5B, LAMP1, LARGE1, LARP1B, LATS2, LDLRAD4, LGALSL, LIMS3, LPAR1, LPCAT3, LRIG2, LY6E, LY6K, MACROH2A2, MAN2A2, MAN2B1, MAP3K14, MAP3K5, MAP7, MAPK8, MAPT, MATN2, MCOLN1, MCOLN3, MCPH1, MDFIC, MED23, MELTF, MLPH, MMP27, MMP8, MN1, MOB3B, MOB3C, MOV10L1, MPHOSPH8, MREG, MSC, MXD4, MYO3B, NAGA, NAP1L2, NBEA, NCK1, NCKAP5, NCOA1, NDUFS1, NFKB1, NFKBIE, NIPBL, NQO1, NR0B1, NUCKS1, NUDT9, NUP160, OPLAH, ORMDL1, P2RX4, PAG1, PALD1, PARP14, PARP9, PCED1A, PCED1B, PCIF1, PCSK2, PDCD5, PDCD6IP, PDZRN3, PELI2, PFDN6, PGAP4, PGD, PGF, PGR, PHF20, PID1, PIK3CA, PKP4, PLCL1, PLD1, PLD6, PLEKHG1, POR, PPP4R3B, PPP6C, PRDM2, PREX1, PROSER2, PRR5, PRRG1, PRRG3, PRXL2A, PSEN2, PSMB10, PSORS1C1, PTCH1, PTGER3, QKI, QSOX1, RAB11FIP1, RAB15, RAB30, RAB38, RAD18, RANGAP1, RAPGEF6, RASA2, RASGRP3, RASSF2, RBM15, RBPJ, RBPMS2, RFX5, RGCC, RGL1, RGS11, RHBDD2, RIMKLB, RIPPLY3, RMND5B, RNF157, ROBO2, RPRD1A, RRAGD, RSPO1, S100A6, SACK1H, SAMD12, SAMD4A, SAMHD1, SBF2, SCLT1, SDC3, SDE2, SDK2, SELENOO, SEMA4D, SEMA6A, SERP2, SERTAD3, SHC2, SIN3A, SIPA1L2, SLC12A7, SLC15A3, SLC16A14, SLC18B1, SLC25A12, SLC25A20, SLC25A44, SLC27A6, SLC2A10, SLC33A2, SLC35F6, SLC37A1, SLC39A4, SLC67A2, SLC9A9, SLCO3A1, SLITRK2, SLITRK5, SMU1, SNCA, SNRNP35, SNX10, SOCS1, SOCS2, SOCS3, SOD3, SON, SPIDR, SPON1, SPPL2A, SPRY1, SPRY4, SRSF5, ST6GALNAC3, ST6GALNAC5, ST8SIA1, STAMBPL1, STAT1, STAT3, STK32B, STOM, STRBP, SVEP1, SYNGR1, TAC3, TAFA5, TBX2, TC2N, TCF12, TCIM, TCTN3, TDRP, TGFBR3, THBS4, TIAM2, TIPARP, TJP2, TM7SF2, TMEM176A, TMEM176B, TMEM185A, TMEM220, TNFRSF11B, TNKS2, TOX, TP53I11, TPST1, TRMT9B, TRPC6, TRPM3, TSC22D1, TSPAN33, TSTD1, TTC17, TTC39C, TTN, TUB, TWIST2, TXLNA, UBA7, UBALD2, UBASH3B, USP46, UVRAG, VMA12, VPS13D, VPS16, VSIR, VSTM4, WDR70, WFS1, WHAMM, WIF1, ZBTB20, ZBTB24, ZC3H7B, ZCCHC14, ZDHHC23, ZFP36, ZFYVE28, ZGPAT, ZNF24, ZNF275, ZNF280D, ZNF35, ZNF518B, ZNF536, ZNF540, ZNF608, ZNF638, ZNF655, ZNF746, ZNF853, ZRANB1, ZSCAN16, ZSCAN25

Column: EMMM-12-e11466-s004.xlsx-GeneSets-CAF_up_-_oral_dysplasia_CAF_vs_oral_fb_-_GSE38517
Caption: microarray data of CAFs or total stroma of various types of human cancer (see **Dataset EV2**)  Dataset EV2  Click here for additional data file
Genes (202): ABCA8, ABTB3, ADCY2, AGPAT4, ALPL, ANKRD33B, ANKRD36B, ARHGEF37, BANK1, BGN, BHLHE41, BOD1L1, BRINP1, C17orf100, C1QTNF6, CACNB2, CARD6, CARNMT1, CBR4, CCDC80, CCDC85A, CDH11, CDKN1C, CELF6, CERT1, CFI, CHL1, CHST11, CHURC1, CLCN5, CLDN23, COL15A1, COL3A1, COL5A1, COL5A3, COL8A2, CREB1, CRLF1, CXXC5, CYP1B1, DAB2, DCHS1, DIXDC1, DLX6, DOCK1, DUSP23, ECM2, EDEM3, EFS, EGR2, EGR3, EHBP1, EIF2AK1, ELAPOR2, ELN, EPHA4, FAM13C, FANK1, FBN1, FBXL4, FGD6, FOXN3, FXYD1, FXYD6, GLI2, GOLIM4, GRAMD4, GRB10, HECTD2, HEPH, HMCN1, HMOX1, HPD, HSPA12B, HSPA6, HSPB8, HTR2B, ID4, IFI16, IGF1R, IGFBP5, ISLR, ITGB5, ITPRID2, JAG1, KANSL1L, KBTBD11, KCND3, KLF15, KLF7, KMT2A, KMT2C, LBH, LGMN, LIMCH1, LSAMP, MAF, MAFB, MARCKSL1, MDGA1, MDK, MECOM, MEGF9, MEST, METAP2, MFHAS1, MFRP, MKNK2, MOB1A, MUC1, MYCBP2, MYH10, NFASC, NFIB, NID2, NPTXR, NR2C1, NR2F2, NR5A2, NREP, NRIP1, NSD3, OBSL1, OLFM2, OMD, OSBPL10, PALM, PCDHB14, PDE1A, PDE3A, PHACTR2, PITX1, PLAGL1, PLCD3, PLXDC1, PMP22, PPFIA2, PPM1L, PRAG1, PRDM2, PRPH2, PTGR3, QKI, RBAK, RBM24, RFXAP, RHOBTB1, RNASEL, RUBCNL, S1PR1, SDK1, SELENOP, SERPINA3, SESN2, SESTD1, SHMT2, SLC30A1, SLC38A9, SLC40A1, SLFN5, SMARCA2, SORBS1, SOX4, STK33, STON2, STRBP, SULF1, SULF2, TEKT3, TENM4, THRA, TMEM100, TMEM255A, TMEM64, TMOD3, TMTC1, TMTC3, TSHZ1, TSPAN2, TSPAN8, TTYH3, TUBE1, TULP4, UACA, UBN1, VANGL1, VGLL4, VLDLR, WARS1, WASF1, WASF2, WASL, XAF1, ZBTB20, ZFR, ZHX2, ZMYM5, ZNF148, ZNF320, ZNF503, ZNF703, ZNF704

Column: EMMM-12-e11466-s004.xlsx-GeneSets-CAF_down_-_oral_dysplasia_CAF_vs_oral_fb_-_GSE38517
Caption: microarray data of CAFs or total stroma of various types of human cancer (see **Dataset EV2**)  Dataset EV2  Click here for additional data file
Genes (146): ABCD3, ABL2, ADAMTS6, ADORA2B, ALG13, APOLD1, ARHGEF28, ARPC1B, ASPH, ATXN1, AURKA, AVL9, BAX, BCOR, BIRC3, BMAL2, C1QTNF1, C1orf115, C9orf72, CABLES1, CASP1, CDC25A, CDK7, CFLAR, CHEK2, CKS2, CLDN1, CNOT3, COCH, CORIN, CPED1, CROT, CSTF3, CTSZ, CTTN, DGKE, DIAPH3, DLST, DNER, DOCK4, DORIP1, DPF3, DUSP4, EHD3, EIF2B2, ELL, ENC1, ESM1, EXOC2, FAH, FGD4, FOXL1, FRMD4A, FSTL5, GBP5, GJC1, GK, GPD1L, GPR39, GSPT1, H2AJ, HHEX, HSBP1L1, IL12A, IQGAP3, ISM1, ITGA8, KLHL5, KREMEN1, LANCL2, LIMS3, LOC728743, LPAR1, LY6K, MACROH2A2, MAOA, MAP2K3, MCOLN2, MCOLN3, MMP3, MNAT1, MOB3C, MSX2, MYCBP, MYEF2, NAV3, NDUFV3, NES, NSD2, NT5DC1, NT5E, NUP50, OAZ2, PAG1, PANX1, PERP, PLCB4, PLD1, PLD6, POLQ, POU2F2, PPP1R15A, PPP2R1B, PRC1, PREX1, PRIM2, PRKAG2, PRKCH, PTPRO, RACK1, RALGPS2, RANGAP1, RASGRP3, RBPJ, RGCC, RIGI, RRM2, RUFY2, RUNX3, SEMA5A, SH2B3, SH3GLB2, SHC3, SHROOM3, SLC16A3, SLC25A4, SNX29, SPG7, SPRY4, STEAP1B, STXBP6, SUN1, SVEP1, SYNPO, SYNPO2, TAOK3, TFAP2C, TJP2, TLE3, TRPM4, UBALD2, UBASH3B, UPP1, USP53, ZNF226, ZNF655

Column: EMMM-12-e11466-s004.xlsx-GeneSets-CAF_up_-_breast_CAF_vs_breast_fb_-_GSE29270
Caption: microarray data of CAFs or total stroma of various types of human cancer (see **Dataset EV2**)  Dataset EV2  Click here for additional data file
Genes (212): ACP5, ADAMTS12, ADAMTS13, ADAMTS9, ADAMTSL5, ADIPOR2, AFF1, AFF4, AHNAK, ALDH1L2, ALDOB, ALG10B, ANKRD1, ANKRD53, ANTXR1, ARHGAP27, ASCL2, ATAD3A, ATN1, AVP, BEST2, BLACAT1, BLTP3A, BRSK1, CACNA1E, CALM1, CAMK1D, CAMK2N2, CAMSAP1, CANT1, CCER2, CCL2, CCL25, CD226, CDKN2B, CELF3, CENPB, CFAP126, CHD6, CLDN1, CLTCL1, COL1A2, COL6A1, COX7A2L, CPNE4, CR2, CREM, CRYAA, CSGALNACT1, CXCL3, CYP4F2, DBT, DDX6, DHCR24, DISC1, DRC3, ECHDC3, EFNA3, ENPP7, EPAS1, ERN1, ETNK1, EYS, FBXL18, FLG, FOXC1, FOXD1, FOXE1, FRMD4A, GALNT17, GALNT9, GDF1, GET1, GFRA2, GIPR, GNLY, GNS, GPSM3, GRAMD2A, GRIN1, GRIN2C, H1-2, H1-3, H1-4, H2AC6, H2AC8, H2BC5, H4C8, HIPK3, HNRNPA0, HNRNPUL2, HOOK1, HOXA13, HOXA4, HP1BP3, HUWE1, IKZF3, INTS1, IPO7, ITGB4, ITPRIPL2, JSRP1, KCNJ11, KDELR2, KIAA2012, KISS1R, KLF16, KLHL34, KMT2A, LAG3, LBH, LNPEP, LRGUK, LUM, LYPD4, MACF1, MAFA, MAFK, MAN1B1, MAN2A2, MECOM, MMP13, MMP17, MMP19, MNMIP1, MRGBP, MXD1, MYH8, MYO1D, NBPF11, NBPF3, NCAPH2, NEUROG3, NKX2-8, NOXO1, NPM2, NRN1, NRP2, NUBP2, NUDT13, NYAP1, OGT, OMG, OR4A15, OSBPL8, P2RX2, PADI2, PALM2AKAP2, PCSK1N, PDLIM5, PITPNM3, PLB1, POLR2A, PPARGC1A, PRDM9, PRIMA1, PRKAR1A, PRKG1, PRR15, PTPRE, PTPRN2, RAB31, RARRES2, RASGEF1B, RASSF3, RBM25, RCC2, RDH13, RGPD1, RNF213, ROR2, RPL3L, RUNX3, SAA2, SCRT2, SEL1L, SIRT5, SKIL, SLC19A3, SLC26A2, SLC34A3, SLC39A14, SLC39A3, SLC5A8, SNX8, SOFU1, SORT1, SOWAHA, SPDEF, SPSB4, SULT2A1, TBL1XR1, TEX11, TGFBR1, TIPE2, TLR4, TMEM200C, TNPO1, TNRC6B, TNS1, TNS3, TOMM40L, TRAM2, TRIM46, VEGFA, WDR26, WDR36, WRAP53, YWHAG, ZC3H11A, ZCCHC18, ZIC5

Column: EMMM-12-e11466-s004.xlsx-GeneSets-CAF_down_-_breast_CAF_vs_normal_fb_-_GSE29270
Caption: microarray data of CAFs or total stroma of various types of human cancer (see **Dataset EV2**)  Dataset EV2  Click here for additional data file
Genes (217): AADAC, ABAT, ABCC5, ADIRF, AGTPBP1, AHRR, AK5, AKR1B10, AKR1C1, AKR1C3, ALDH2, AMY1C, ANKRD33B, APCDD1L, ARHGAP24, ARHGAP6, ARRDC3, ASPM, ATP2B4, ATP6V1G2, AUTS2, BCKDHB, BMAL2, BMERB1, BMPR1B, C11orf87, C18orf54, C1orf21, CAMKK1, CAPS2, CCBE1, CCNB1, CCNB2, CDADC1, CDCA2, CDH18, CENPA, CENPE, CENPK, CEP55, CFAP263, CIT, CKAP2, CNKSR3, CNTNAP3, COL21A1, CORO2B, CRABP2, CREB5, DAGLA, DAZ2, DCLK1, DFFB, DHFR, DIDO1, DNMT3B, DRC4, DZIP1L, E2F8, EFNA5, EIF2A, ENOX1, ERGIC1, ERLIN2, F2RL2, FAM204A, FAM228A, FBXO5, FGFBP3, FGGY, GALNT13, GALNT4, GAP43, GGACT, GTF3C3, HERC3, HMGA1, HTATIP2, HVCN1, ID1, IFT57, IL17RD, ING5, IRS1, ITGA6, KATNAL2, KCNA4, KCNE1, KCNJ12, KCNJ8, KCNMA1, KIF18B, KIF25, KLHDC9, LMNB2, LSS, LY75, MAGI1, MAOB, MATCAP1, MEAK7, MED12L, MEIS2, MET, MKNK2, MMP12, MMP19, MORN2, MORN4, MRAP2, MSH2, MSR1, MTMR11, MYOM2, NCAPD3, NCAPG2, NDC80, NEBL, NKAIN3, NKAPL, NLGN1, NPTX1, NR0B1, NRBP2, NSD2, NUDT10, NXNL2, ODF2, OTUD3, PABPC4L, PBX1, PCLAF, PCOLCE2, PCTP, PDE11A, PDGFRA, PDGFRL, PEG10, PENK, PIF1, PITX2, PLAT, PLCL1, PLCL2, PLD5, PLEKHG4, PLK1, PLP2, PPP2R5A, PRC1, PRKAR2B, PRP4K, PRUNE2, PTGER2, PTGFR, RAB7B, RACGAP1, RAD54B, RASSF2, RASSF5, RGMB, RIPOR2, RNF128, ROBO3, RPL22L1, RPL27A, RRM1, RSRP1, S100A4, S1PR1, SAYSD1, SEC16B, SEC31B, SENP3, SHISAL1, SLC14A1, SLC26A1, SLC2A12, SLC7A8, SLIT2, SMAD1, SMIM43, SNTG1, SPAG5, SRPX, SSTR1, SSX2IP, ST6GALNAC3, ST8SIA1, STAT5A, STMN1, TAFA2, TBX15, TCF19, THAP10, TMEM8B, TMSB15B, TPM3, TRNP1, TRO, TRPC6, TSPAN5, TUBB3, TXLNB, TYMS, USP6NL, VEGFD, WDR17, XKR6, XYLT1, ZBTB49, ZC3H7B, ZFYVE28, ZNF550, ZNF594, ZNF75D, ZNF804A

Column: EMMM-12-e11466-s004.xlsx-GeneSets-CAF_up_-_breast_CAF_vs_mammary_fb_-_GSE20086
Caption: microarray data of CAFs or total stroma of various types of human cancer (see **Dataset EV2**)  Dataset EV2  Click here for additional data file
Genes (376): A1BG, ACTA2, ACTG2, ACTN1, ADAMTS12, ADAMTS6, ADGRF5, ALDOC, AMIGO2, ANGPT1, ANK3, ANKH, ANKRD1, ANKRD44, ANO1, ANOS1, ANTXR1, APBA2, ARHGDIB, ARHGEF28, ARL4C, ARLN, ARSJ, B3GALNT1, B3GALT2, B3GNT2, BACE2, BGN, BICD1, BMP1, C3orf70, C3orf80, C5AR1, C5orf46, C8orf34, CADM1, CADPS, CAVIN4, CCDC167, CCDC85C, CCDC9B, CCL26, CCL8, CCN4, CCND1, CD200, CD274, CD74, CDCP1, CDK5R1, CELSR1, CEMIP2, CENPV, CFH, CGNL1, CHCHD10, CHN1, CHSY3, CMKLR1, CNTN1, COL10A1, COL11A1, COL4A1, COL4A2, COL4A5, COL7A1, COL8A1, COL8A2, CORIN, CORO2A, COX17, COX20, COX7A1, COXFA4L2, COXFA4L3, CRIP2, CSPG4, CSRP1, CTSZ, CX3CR1, CYFIP2, CYS1, CYTIP, DKK3, DLX5, DMD, DNAJC3, DNASE1L1, DOCK4, DPYSL3, DSG2, DUSP10, DYNC1I1, DYNLT3, DYSF, EDIL3, EHD3, ELOA, EMB, ENC1, ENDOD1, ENO2, ENPP1, ENTPD1, EPHA2, EPHA3, ERG, EXTL1, EZR, FAM107B, FBXO16, FCER1G, FGD6, FGF1, FKBP1B, FOXS1, FRY, FST, FUCA1, FUOM, GALNT3, GAS6, GATA3, GGCX, GJA5, GJB2, GLIPR1, GLRB, GMFG, GOPC, GPR155, GPR34, GPR65, GREB1, GRK3, GSAP, GUCY1B1, GXYLT2, HAPLN1, HBEGF, HEY2, HHAT, HLA-B, HLA-DRA, HLA-DRB1, HLA-DRB3, HLA-DRB4, HOPX, HPCAL1, HSF2BP, HSPB3, ICAM3, IFFO2, IFITM10, IGDCC4, IGFBP2, IKBIP, IL11, IL27RA, IL32, IMMP1L, INHBA, INHBB, INPP4B, INTU, ISG15, ITGA11, ITGA3, ITGB2, ITPRID2, JCAD, JPH2, KCNK6, KCNMB1, KCNT2, KDELR3, KIAA1217, KIF13B, KIF26B, KLF12, LAMA5, LAPTM5, LEF1, LEPR, LFNG, LIF, LIN7A, LPCAT2, LRIG1, LRRC4C, LSR, LTBP1, LUZP1, LYN, LYZ, LZTS1, MAGED4, MAP3K7CL, MCAM, MCFD2, MECOM, MFAP2, MGAM, MICA, MLLT11, MLPH, MMP1, MPEG1, MPP7, MSI2, MYH11, MYLK, NAA15, NEDD4L, NEDD9, NEFM, NES, NET1, NHS, NKX3-2, NOL3, NOTCH3, NRG1, NRIP3, NRN1, NRP2, NRXN3, NT5DC2, NTF3, NTM, NTNG2, OR51E2, P3H2, P3H4, P4HA3, PADI2, PAG1, PARD6G, PARP8, PCDH10, PCED1B, PCGF5, PDGFA, PDGFC, PDK3, PDLIM1, PDLIM3, PDLIM5, PHLDA2, PHTF2, PIK3R3, PLAUR, PLCB4, PLEKHA2, PLN, PLOD2, PLP2, PLPP4, PLPP5, PLS1, PMAIP1, PMEPA1, PPFIBP1, PPM1H, PPP1R13L, PPP1R14A, PRR5L, PTPN3, PTPRD, PTPRE, PTPRF, PTPRR, PTS, QPCT, RAMP1, RAPGEF5, RASGRF2, RASGRP1, RERG, RFLNA, RFLNB, RGS4, RNASE1, RNASET2, RORA, RRAD, RUNX3, S100A8, SC5D, SCG5, SCUBE2, SEC11C, SERTAD4, SHROOM1, SHROOM2, SHTN1, SIK1, SINHCAF, SIPA1L1, SLC16A3, SLC1A3, SLC20A1, SLC20A2, SLC24A3, SLC2A1, SLC6A6, SLC8A1, SLC9A1, SLC9A7, SMCO4, SMTN, SORT1, SOX9, SPATS2, SPINT2, SPP1, SRPX2, SSR3, ST6GAL2, ST6GALNAC5, ST8SIA4, STARD10, STK26, SUGCT, SULF1, SUSD5, SVIP, SYNGR2, SYNM, SYNPO, SYTL2, SYTL5, TACC1, TAGLN, TBC1D1, TENM4, TEX9, TFAP2A, TFAP2C, TFEB, TFPI, TGFB2, TGFBR1, TGM2, THBS1, THEMIS2, THUMPD2, TIAM1, TIAM2, TLE4, TM4SF1, TMEM106A, TMEM51, TNFRSF10D, TNFSF15, TNFSF4, TNS1, TOR4A, TPM1, TPST2, TRIB2, TRIM7, TSPAN18, TSPAN7, TUBA4A, ULBP2, UPP1, VCAM1, VSIG4, VSNL1, WLS, WNT5A, WT1, XDH, XRCC4, ZNF365
